Paper: PMC11635628
Gene lists read by software from the paper's tables and supplementary files (Rummagene). Names were converted to human gene symbols, whatever the organism studied; row order is not kept.

Column: ptt-14-179.nxml-Table_2-Incident_Psoriasis
Genes (10): CTSE PCSK9 VEGFA SEPTIN8 RPA2 SCLY FAM13A AGER PRSS8 MMP12
